Paper: PMC9798501
Gene lists read by software from the paper's tables and supplementary files (Rummagene). Names were converted to human gene symbols, whatever the organism studied; row order is not kept.

Column: ao2c07173.nxml--gene_symbol
Caption: in months, high expression cohort (HEC) in months, log rank P, and hazard ratio (**Table 4**)  Kaplan–Meier Plot ResultsCDK2HSP90AA1PIK3CGFNTAARTP53HEXB
Genes (7): FNTA AR TP53 CDK2 PIK3CG HEXB HSP90AA1
